Paper: PMC7339185
Source: Rummagene, which extracts columns of genes from supplementary tables. Genes are given as human symbols even where the study used another organism, and not in the table's order.

Column: JCMM-24-7353.nxml--Gene
Caption: the top 10 genes with the highest scores were selected for subsequent analysis (Table **2**)  Known genes of breast cancerPIK3CABRCA1TP53PTENAKT1CHEK2FGFR2MDM2CDH1TWIST1
Genes (10): CDH1, CHEK2, PTEN, AKT1, TWIST1, TP53, BRCA1, PIK3CA, MDM2, FGFR2
